Paper: PMC10942353 (part 1 of 9)
Source: Rummagene, which extracts columns of genes from supplementary tables. Genes are given as human symbols even where the study used another organism, and not in the table's order.

Column: media-2.xlsx-SAP25-TABLE_S2B
Genes (1751): AAAS, AASDH, AASS, AATF, ABCE1, ABCF1, ABCF2, ABHD12, ABHD14B, ABHD16A, ACAA2, ACACA, ACADM, ACADSB, ACAT1, ACAT2, ACBD3, ACIN1, ACLY, ACO2, ACOT8, ACOT9, ACP7, ACSL3, ACTA2, ACTB, ACTBL2, ACTC1, ACTL6A, ACTMAP, ACTN1, ACTN4, ACTR1A, ACTR1B, ACTR2, ADAMTS4, ADAMTSL2, ADAR, ADARB1, ADD1, ADD3, ADISSP, ADNP, ADRM1, ADSL, ADSS2, AFF4, AFG2A, AFG2B, AHCTF1, AHCY, AHCYL1, AHCYL2, AIDA, AIFM1, AIMP1, AIP, AJUBA, AKAP1, AKAP12, AKAP17A, AKAP8L, AKR7A2, ALDH18A1, ALDH1A3, ALDH1B1, ALDH2, ALDH3A2, ALDH7A1, ALDOA, ALG1, ALG13, ALG2, ANKRD28, ANP32A, ANP32B, ANP32E, ANXA2, ANXA5, ANXA6, ANXA7, AP1B1, AP3B1, AP3D1, AP3M1, AP3S1, APIP, APOBEC3C, APRT, AQR, ARAF, ARCN1, ARF1, ARF5, ARFGEF1, ARG1, ARID1A, ARID1B, ARID4A, ARID4B, ARK2N, ARL1, ARL2, ARL6IP4, ARL8B, ARMC6, ASCC3, ASH2L, ASNS, ATAD3A, ATAD3B, ATAD3C, ATE1, ATIC, ATP13A1, ATP1A1, ATP2A2, ATP5F1A, ATP5F1B, ATP5F1C, ATP5IF1, ATP5PD, ATP6V1A, ATP6V1B1, ATP6V1H, ATP9B, ATRX, ATXN10, ATXN2, AUP1, AURKB, BABAM1, BAG2, BAG3, BAG4, BAG6, BAHCC1, BASP1, BAX, BAZ1B, BCAS3, BCCIP, BCKDHA, BCLAF1, BLMH, BLOC1S3, BLVRB, BOLA2B, BOP1, BRD2, BRD3, BRD3OS, BRD4, BRMS1, BRMS1L, BRPF1, BTAF1, BTF3, BTF3L4, BUD13, BZW1, BZW2, C11orf58, C12orf43, C12orf57, C1QBP, C1orf35, C1orf52, C2orf68, C3, CACTIN, CACYBP, CAD, CALM2, CALML5, CALR, CALU, CAMK2D, CAND1, CAND2, CANX, CAP1, CAPNS1, CAPZA1, CAPZA2, CAPZB, CARHSP1, CARM1, CARMIL1, CARS2, CBLL1, CBR1, CBX1, CBX2, CBX3, CBX4, CBX5, CC2D1A, CC2D2B, CCAR1, CCAR2, CCDC120, CCDC33, CCDC43, CCDC47, CCNT1, CCT2, CCT3, CCT4, CCT5, CCT6A, CCT7, CCT8, CDC37, CDC42BPA, CDC50A, CDIPT, CDK1, CDK11B, CDK12, CDK5, CDKAL1, CDKN2A, CDS2, CDV3, CEBPZ, CELF1, CENPF, CEP290, CEP350, CEP63, CERS2, CETN2, CFAP20, CFDP1, CFL1, CHAF1B, CHCHD4, CHD1, CHD3, CHD4, CHD8, CHERP, CHP1, CHTOP, CIAO1, CIAO2B, CIRBP, CIRSR, CIZ1, CKB, CKMT1A, CLASP2, CLASRP, CLINT1, CLNS1A, CLPTM1L, CLPX, CLTA, CLTB, CLTC, CMC1, CNBP, CNIH4, CNOT1, CNOT2, CNOT3, CNP, COA6, COG3, COIL, COL4A1, COPA, COPB1, COPB2, COPE, COPG1, COPG2, COPS3, COQ3, COQ8A, COQ8B, COX11, COX6A1, COXFA4, CPNE3, CPSF1, CPSF2, CPSF3, CPSF4, CPSF6, CPSF7, CPVL, CREB5, CREG1, CRKL, CRTC2, CS, CSE1L, CSNK2A1, CSNK2A2, CSNK2B, CSTB, CSTF2, CTH, CTNND1, CTPS1, CTPS2, CTR9, CTSB, CTSC, CTTN, CUL1, CUL4B, CUTA, CWC15, CWC27, CWF19L2, CXXC1, CYFIP2, D2HGDH, DARS1, DBN1, DCAF16, DCAF6, DCAF7, DCD, DCP1A, DCP2, DCTN1, DCTN2, DCTN4, DCTPP1, DCXR, DDA1, DDB1, DDX1, DDX10, DDX17, DDX19B, DDX20, DDX24, DDX31, DDX39B, DDX3X, DDX41, DDX42, DDX46, DECR1, DEK, DENND11, DENR, DFFA, DGKZ, DHX15, DHX16, DHX38, DHX8, DHX9, DIDO1, DIMT1, DIP2A, DKC1, DLAT, DLD, DLST, DNAJA1, DNAJA2, DNAJA3, DNAJB11, DNAJB12, DNAJB6, DNAJC10, DNAJC16, DNAJC21, DNAJC8, DNAJC9, DNM1L, DNPEP, DPF2, DPM1, DPY30, DPYSL2, DPYSL5, DR1, DRAP1, DROSHA, DSC1, DSG1, DSG2, DSP, DST, DTD1, DUT, DVL2, DVL3, DYNC1H1, DYNC1I2, DYNC1LI1, DYNC1LI2, DYNC2I2, DYNLL1, DYNLL2, DYNLRB1, DYNLT1, DYRK1A, EARS2, ECEL1, ECHDC1, ECHS1, ECI1, EDEM3, EDF1, EEA1, EED, EEF1A1, EEF1A2, EEF1B2, EEF1D, EEF1E1, EEF1G, EEF2, EFTUD2, EIF1, EIF1AD, EIF1AX, EIF2B3, EIF2B4, EIF2S1, EIF2S2, EIF3A, EIF3B, EIF3C, EIF3D, EIF3E, EIF3F, EIF3G, EIF3H, EIF3I, EIF3L, EIF3M, EIF4A1, EIF4A2, EIF4A3, EIF4B, EIF4E2, EIF4EBP1, EIF4H, EIF5, EIF5A, EIF5B, EIF6, EIPR1, ELAC2, ELAVL1, ELL, ELOA, ELOB, ELOC, ELOF1, EMD, ENAH, ENO1, ENO2, ENO3, EPB41L2, EPB41L5, EPPK1, EPRS1, ERAP1, ERCC2, ERCC5, ERF, ERGIC1, ERH, ERICH1, ERP29, ERP44, ESD, ESF1, ESYT2, ETF1, ETFA, EXOC1, EXOC6, EZR, F2, FADS2, FAHD2A, FAM120A, FAM133B, FAM50A, FAM8A1, FANCA, FANCD2, FANCI, FANCL, FAR1, FARSA, FASN, FASTKD5, FBL, FBN1, FBN2, FBXL12, FBXO21, FBXO25, FBXO3, FBXW11, FDFT1, FDXR, FECH, FH, FHL1, FIP1L1, FKBP15, FKBP4, FKBP5, FLNA, FLNB, FOXC1, FOXI3, FOXK1, FOXK2, FRA10AC1, FTH1, FTSJ3, FUBP1, FUBP3, FUCA1, FUCA2, FXR1, G3BP1, GAA, GALC, GALK1, GALNT3, GANAB, GAPDH, GART, GATA6, GATAD1, GATAD2B, GBA1, GBF1, GCAT, GCC2, GCDH, GCFC2, GCN1, GDI2, GEMIN4, GGCT, GGCX, GGH, GID8, GIGYF2, GLA, GLCCI1, GLG1, GLO1, GLOD4, GLRX3, GLUD1, GLYR1, GM2A, GMDS, GMPS, GNB1, GNL1, GOLGB1, GOT1, GOT2, GPALPP1, GPATCH1, GPATCH2, GPATCH8, GPHRB, GPI, GPKOW, GPN1, GPRASP2, GPS1, GPX1, GPX4, GPX8, GRAMD1A, GRHPR, GRIN2A, GRN, GRPEL1, GRWD1, GSN, GSPT1, GSR, GSTO1, GSTP1, GTF2A1, GTF2A2, GTF2E2, GTF2F1, GTF2F2, GTF2H2C_2, GUSB, GYG1, H1-10, H1-2, H2AC11, H2AC18, H2AC6, H2AX, H2AZ1, H2BC17, H2BC18, H3-3B, H3C14, H3C7, H4C16, HACD3, HACL2, HADH, HADHA, HADHB, HAGH, HAX1, HCFC1, HDAC1, HDAC2, HDAC6, HDAC9, HDGF, HDGFL2, HDGFL3, HDHD5, HEATR1, HELZ, HERC2, HEXB, HEXIM1, HGH1, HIBADH, HIF1AN, HINT1, HINT2, HIRIP3, HK1, HMBS, HMGA1, HMGA2, HMGB1, HMGB2, HMGB3, HMGCS1, HMGN5, HMGXB4, HNRNPA0, HNRNPA1, HNRNPA2B1, HNRNPA3, HNRNPAB, HNRNPC, HNRNPD, HNRNPDL, HNRNPF, HNRNPH2, HNRNPH3, HNRNPK, HNRNPLL, HNRNPM, HNRNPU, HNRNPUL1, HP1BP3, HPRT1, HPS6, HSBP1, HSD17B10, HSD17B12, HSDL2, HSP90AA1, HSP90AB1, HSP90B1, HSPA1B, HSPA1L, HSPA2, HSPA4, HSPA4L, HSPA6, HSPA8, HSPA9, HSPB1, HSPBP1, HSPD1, HSPE1, HSPH1, HTATSF1, HTRA2, HUWE1, HYOU1, IARS1, IARS2, IBA57, ICMT, IDE, IDH2, IDH3A, IDH3B, IDH3G, IFRD1, IGBP1, IGF2BP1, IGF2BP3, IGF2R, ILF3, IMPDH2, INA, ING1, ING2, INTS1, INTS3, INTS5, INTS7, IPO11, IPO13, IPO4, IPO5, IPO7, IPO8, IQCB1, IQGAP2, IQGAP3, IQSEC1, IRAK1, IRF2BP1, IRS4, ISOC2, ISYNA1, JMJD6, JPT1, JUP, KARS1, KAT7, KATNB1, KCTD12, KCTD15, KDM3B, KGD4, KHSRP, KIF11, KIF5B, KIFBP, KLHDC4, KLHL26, KPNA2, KPNA3, KPNA4, KPNA6, KPNB1, KPRP, KRI1, KRTAP20-2, KRTAP3-2, KRTAP3-3, KTN1, L2HGDH, LAMA3, LAMB1, LAMC1, LAMTOR3, LANCL1, LANCL2, LARS1, LBR, LCP1, LDHA, LDHB, LENG8, LGALS3BP, LGMN, LIMK2, LKAAEAR1, LLGL1, LMBRD2, LMF2, LMNB1, LOC102724023, LOC102724159, LOC102724594, LONP1, LONP2, LPCAT1, LPCAT2, LPCAT4, LRPPRC, LRRC47, LSG1, LTA4H, LTN1, LTV1, LUC7L, LUC7L2, LUC7L3, LYPLA1, LYPLAL1, LYRM7, MACROD1, MAGED2, MAGOH, MANF, MAP1B, MAP2K7, MAP4, MAPK3, MAPK9, MAPRE1, MAPRE2, MARCKS, MAT2A, MAX, MCCC2, MCM2, MCM3, MCM4, MCM5, MCM6, MCM7, MCTS1, MDH1, MDH2, MDN1, MEAF6, MED1, MED23, MED4, MELK, MEMO1, METTL13, METTL15, METTL26, METTL3, MFAP1, MFGE8, MGMT, MGST1, MICOS13, MIER1, MIF, MIPEP, MLLT11, MLST8, MMP24OS, MMS19, MOGS, MRFAP1, MRI1, MRPL10, MRPL22, MRPL37, MRPL50, MRPS35, MRTO4, MSH2, MSH6, MSI1, MSI2, MSN, MSRB2, MTHFD1, MTHFD2, MTOR, MTPAP, MTPN, MTREX, MTX1, MXD1, MXI1, MYBBP1A, MYH10, MYH11, MYH14, MYH9, MYL12A, MYL12B, MYL6, MYL6B, MYO19, MYO1B, MYO1C, MYO1D, MYO1E, MYO5A, MYO6, MYO9B, NAA10, NAA15, NACA, NACA2, NAF1, NAMPT, NAP1L1, NASP, NAXE, NCAPD2, NCAPD3, NCAPG2, NCAPH, NCBP1, NCBP2, NCBP3, NCKAP1, NCOA5, NCSTN, NDC1, NDUFA5, NDUFA8, NDUFB4, NDUFS1, NDUFS2, NDUFS3, NDUFV1, NEDD1, NEDD8, NEFL, NEFM, NELFB, NELFCD, NELFE, NF1, NFKBIL1, NHERF1, NID1, NIPSNAP1, NIPSNAP2, NIT1, NKAP, NKAPD1, NKTR, NME1, NME1-NME2, NME3, NMT1, NOC4L, NOL10, NOL9, NOLC1, NONO, NOP56, NOP58, NOPCHAP1, NPC1, NPEPPS, NPM1, NRDE2, NSF, NSRP1, NSUN2, NT5DC2, NTPCR, NUBP2, NUBPL, NUCKS1, NUCLEOLIN, NUDC, NUDT19, NUDT21, NUDT5, NUFIP2, NUMA1, NUP133, NUP155, NUP160, NUP188, NUP205, NUP210, NUP214, NUP62, NUP88, NUP93, NUP98, NUS1, NUTF2, NXN, OAT, OCLN, OGDH, OGT, OLA1, OSBP2, OTUB1, OTULINL, P3H1, P4HA1, P4HA2, P4HB, PA2G4, PABIR2, PABPC1, PABPC4, PACSIN2, PAEP, PAFAH1B3, PAGR1, PANK4, PAPLN, PAPOLA, PAPSS1, PARK7, PARP1, PARS2, PASK, PAWR, PAXBP1, PC, PCBP1, PCBP2, PCBP3, PCID2, PCK2, PCMT1, PCNA, PDAP1, PDCD10, PDCD4, PDCD5, PDCD6, PDCD6IP, PDCL3, PDE4D, PDHA1, PDHB, PDIA3, PDIA4, PDIA6, PDK3, PDS5A, PDS5B, PDXDC1, PEBP1, PEG10, PELO, PELP1, PEPD, PES1, PEX19, PFAS, PFDN1, PFDN2, PFDN4, PFDN5, PFDN6, PFKL, PFKM, PFKP, PFN1, PFN2, PGAM1, PGD, PGK1, PGP, PGRMC1, PGRMC2, PHAX, PHB1, PHB2, PHF1, PHF23, PHF5A, PHF6, PHGDH, PHIP, PI4KA, PIGK, PIGX, PIH1D1, PIN1, PIP4K2A, PIP4K2B, PIP4K2C, PIP4P1, PISD, PITHD1, PITRM1, PKM, PKP1, PKP2, PLD2, PLD3, PLEC, PLOD1, PLOD3, PLPP6, PLS3, PNKD, PNO1, PNP, PNPLA6, PNPO, POLD1, POLD2, POLD3, POLDIP2, POLE2, POLE3, POLR1B, POLR1C, POLR1F, POLR2A, POLR2B, POLR2E, POLRMT, POMGNT2, PON2, POTEE, PPA1, PPA2, PPAN-P2RY11, PPAT, PPIA, PPIB, PPIF, PPIG, PPIH, PPIL3, PPIL4, PPM1G, PPP1CB, PPP1R11, PPP1R12A, PPP1R7, PPP1R8, PPP2CA, PPP2R1A, PPP2R2A, PPP2R2D, PPP3CA, PPP4R3A, PPP5C, PPP6C, PPP6R1, PPP6R3, PPT1, PQBP1, PRAF2, PRDX1, PRDX2, PRDX3, PRDX4, PRDX5, PRDX6, PREP, PRKAA2, PRKAR2A, PRKCSH, PRKDC, PRKRIP1, PRMT1, PRMT5, PRP4K, PRPF38A, PRPF38B, PRPF39, PRPF40A, PRPF6, PRPF8, PRPS1, PRPSAP2, PRR5, PRRC2A, PSAP, PSAT1, PSIP1, PSMA1, PSMA3, PSMA4, PSMA5, PSMA6, PSMA7, PSMB5, PSMB6, PSMC1, PSMC2, PSMC3, PSMC4, PSMC5, PSMC6, PSMD1, PSMD10, PSMD11, PSMD13, PSMD14, PSMD2, PSMD3, PSMD4, PSMD6, PSME3, PSME3IP1, PSMG3, PSPC1, PTBP1, PTCD3, PTGES3, PTMA, PTOV1, PTPMT1, PTPN11, PUF60, PUS1, PYCR1, PYCR2, PYCR3, PYGL, QPRT, QRICH1, QTRT2, RAB25, RAB3GAP2, RABL6, RACK1, RAD21, RAD23A, RAD23B, RAD51C, RAF1, RANBP1, RANBP2, RANBP3, RANBP9, RANGAP1, RARS1, RARS2, RAVER1, RB1, RBBP4, RBBP5, RBBP6, RBBP7, RBFA, RBFOX2, RBM10, RBM12, RBM14, RBM14-RBM4, RBM15, RBM17, RBM19, RBM22, RBM23, RBM25, RBM26, RBM3, RBM39, RBM4B, RBM7, RBM8A, RBMS1, RBMX, RBMX2, RBPMS, RCC2, RCN1, RCN2, RDX, RFC2, RFC3, RFC5, RIC8A, RIF1, RING1, RIOK1, RIOK2, RIOK3, RIOX1, RNASEH2A, RNASET2, RNF113A, RNF130, RNF2, RNF213, RNF41, RNPS1, RO60, RP9, RPA1, RPA3, RPAP1, RPL10, RPL10L, RPL12, RPL13, RPL14, RPL17-C18orf32, RPL18A, RPL19, RPL22, RPL22L1, RPL23, RPL23A, RPL24, RPL26, RPL27, RPL29, RPL3, RPL37A, RPL38, RPL4, RPL5, RPLP0, RPLP1, RPLP2, RPN1, RPN2, RPS10-NUDT3, RPS11, RPS12, RPS13, RPS14, RPS15, RPS2, RPS21, RPS23, RPS28, RPS3, RPS4X, RPS6, RPS6KA1, RPS6KA3, RPS7, RPSA, RPTOR, RREB1, RRM1, RRM2, RRP1B, RSAD1, RSRC1, RSRC2, RTCA, RTF1, RUVBL1, RUVBL2, RYBP, S100A11, S100A7, S100A9, SACK1E, SACK1G, SACM1L, SAE1, SAFB, SAMHD1, SANBR, SAP130, SAP25, SAP30, SAP30BP, SAP30L, SARS1, SARS2, SART1, SART3, SBNO1, SCAF11, SCAF4, SCAF8, SCO2, SCRIB, SDAD1, SDE2, SDF2, SDF2L1, SDF4, SDHA, SDHB, SEC13, SEC16A, SEC23B, SEC24A, SEC24C, SEC63, SEH1L, SEL1L, SELENOH, SERBP1, SERPINB12, SERPINB6, SERPINE2, SERPINH1, SET, SF3B2, SF3B3, SF3B4, SFPQ, SFSWAP, SFXN2, SGPL1, SHMT2, SIGMAR1, SIN3A, SIN3B, SINHCAF, SIRT1, SKIC2, SKIC3, SKIC8, SKP1, SLBP, SLC25A11, SLC25A13, SLC25A3, SLC25A5, SLC25A6, SLC27A3, SLC30A7, SLC35E1, SLC38A1, SLC38A9, SLC3A2, SLC7A1, SLC7A3, SLFN11, SLIT2, SLU7, SMARCA2, SMARCA5, SMARCB1, SMARCC1, SMARCD2, SMARCE1, SMC1A, SMC2, SMC3, SMC4, SMG6, SMN2, SMPD4, SNIP1, SNRNP200, SNRNP27, SNRNP40, SNRNP70, SNRPA, SNRPC, SNRPD1, SNRPD2, SNRPD3, SNRPE, SNRPF, SNRPG, SNRPN, SNW1, SOD1, SON, SORBS3, SPNS1, SPRR2E, SPTAN1, SPTBN1, SPTBN2, SPTLC1, SQOR, SQSTM1, SREK1, SREK1IP1, SRP9, SRR, SRRM1, SRRM2, SRRT, SRSF1, SRSF10, SRSF2, SRSF3, SRSF4, SRSF5, SRSF6, SRSF7, SRSF9, SS18, SSB, SSBP1, SSRP1, ST13, STAT3, STEEP1, STIP1, STK11IP, STK24, STK26, STK39, STK4, STMN1, STOML2, STRAP, STT3A, STT3B, SUB1, SUCLA2, SUCLG1, SUCLG2, SUDS3, SUMO2, SUPT16H, SUPT4H1, SUPT5H, SUPT6H, SYNCRIP, SYNPO2L, TACO1, TAF1, TAF10, TAF15, TAF2, TAF4, TAF5, TAF7, TAF8, TAF9, TAOK2, TAP1, TAP2, TARDBP, TARS2, TBC1D10B, TBC1D9B, TBCB, TBCD, TBK1, TBL3, TBX10, TCAF1, TCEAL1, TCEAL2, TCOF1, TCP1, TDP1, TECR, TELO2, TET1, TET2, TET3, TFAM, TFIP11, THADA, THEM6, THOC1, THOC2, THOC5, THOC6, THOP1, THRAP3, TIA1, TIGD5, TIMCC, TIMM13, TIMM23B, TIMM44, TIMM50, TIMM8A, TIMM8B, TJP1, TK1, TKT, TLE5, TM9SF1, TM9SF3, TMA16, TMEM11, TMEM161A, TMEM165, TMEM209, TMEM222, TMEM33, TMEM68, TMLHE, TMOD1, TMOD2, TMOD3, TMPO, TMX1, TMX3, TNIK, TNRC18, TOM1, TOP1, TOP2A, TOP2B, TP53, TP53BP1, TPI1, TPM1, TPM3, TPM4, TPP1, TPR, TRA2A, TRA2B, TRAF7, TRAP1, TRAPPC14, TRAPPC4, TRIB3, TRIM28, TRIM65, TRIP13, TRIP6, TRIR, TRMT10A, TRMT11, TRMT112, TRMT2A, TSC2, TSPYL1, TSR1, TSR2, TSR3, TSSC4, TTC14, TTC19, TTC27, TTC28, TTC8, TTI1, TTLL12, TTN, TUBA1A, TUBA1B, TUBA1C, TUBA8, TUBAL3, TUBB, TUBB2A, TUBB2B, TUBB3, TUBB4A, TUBB4B, TUBB6, TUBB8, TUBG1, TUBGCP2, TUBGCP3, TUFM, TXN, TXNDC12, TXNRD1, TYMS, U2AF2, U2SURP, UBA2, UBAP2L, UBE2E1, UBE2E2, UBE2G2, UBE2O, UBE2Z, UBE3C, UBP1, UBQLN1, UBQLN2, UBR1, UBR4, UBR5, UBTF, UGGT1, UPF1, UQCRC2, URI1, USP11, USP14, USP30, USP5, USP54, USP7, USP9X, UTP18, UTP25, UTP4, VARS1, VARS2, VAT1, VBP1, VCL, VCP, VIM, VIRMA, VPS18, VPS28, VPS29, VPS4A, VPS4B, VPS51, VRK3, VSIG8, VWA8, WAPL, WARS1, WBP11, WBP4, WDCP, WDR12, WDR44, WDR6, WDR70, WDR77, WDR81, WDR82, WFS1, WNK1, WNT7B, WRNIP1, WTAP, WTIP, XPO1, XPO5, XPO7, XPOT, XRCC1, XRCC5, XRCC6, YAF2, YARS1, YBEY, YBX1, YBX3, YLPM1, YPEL5, YTHDC1, YTHDF2, YWHAB, YWHAE, YWHAG, YWHAQ, YWHAZ, ZC3H13, ZC3H18, ZC3H4, ZCCHC17, ZFP36L2, ZMYM4, ZNF207, ZNF24, ZNF326, ZNF460, ZNF503, ZNF512, ZNF556, ZNF672, ZNF768, ZRANB2, ZSWIM8, ZW10, ZYX, ZZEF1

Column: media-2.xlsx-SIN3A-TABLE_S2C
Genes (1222): AARS1, AASDH, AASDHPPT, AATF, ABCF1, ABHD14B, ACAA2, ACADM, ACAT1, ACAT2, ACBD3, ACIN1, ACO2, ACP1, ACTA2, ACTB, ACTC1, ACTL6A, ACTN1, ACTN4, ACTR1A, ACTR1B, ACTR2, ADAMTSL2, ADD1, ADISSP, ADNP, ADSS2, AFDN, AFF4, AFG2A, AHCYL1, AHCYL2, AHNAK, AHSA1, AIDA, AIFM1, AIMP1, AIP, AKAP12, AKAP17A, AKR7A2, ALDH18A1, ALDH1B1, ALDH2, ALDH7A1, ALDOA, ALYREF, ANKZF1, ANP32A, ANP32B, ANP32E, ANXA2, ANXA5, ANXA6, AP3B1, AP3D1, AP3M1, AP3S1, APIP, AQR, ARCN1, ARF1, ARF5, ARG1, ARGLU1, ARID4A, ARID4B, ARK2N, ARL2, ARL6IP4, ASNS, ATE1, ATIC, ATP5F1A, ATP5F1B, ATP5IF1, ATP5PD, ATP5PF, ATRX, ATXN2, BAG4, BASP1, BAX, BCCIP, BCLAF1, BLMH, BLOC1S3, BOLA2B, BOP1, BRD2, BRD3, BRD3OS, BRD4, BRD9, BRMS1, BRMS1L, BRPF1, BTF3, BTF3L4, BUB3, BUD13, BZW2, C11orf58, C12orf43, C12orf57, C1QBP, C1orf35, C1orf52, C2orf68, C3, CACTIN, CACYBP, CAD, CALM2, CALML5, CALR, CALU, CAND1, CANX, CAPNS1, CAPZA1, CAPZA2, CAPZB, CARHSP1, CASP14, CBFB, CBLL1, CBR1, CBX1, CBX2, CBX3, CBX4, CBX5, CC2D1A, CC2D2B, CCDC134, CCDC43, CCDC50, CCNT1, CCT2, CCT3, CCT4, CCT5, CCT6A, CCT8, CD2AP, CDC37, CDC42BPA, CDK1, CDK11B, CDK12, CDK5, CDV3, CEBPZ, CENPF, CETN2, CFAP20, CFDP1, CFL1, CHCHD4, CHD1, CHD4, CHD8, CHID1, CHRAC1, CHTOP, CIRBP, CIRSR, CIZ1, CKB, CKM, CKMT1A, CLASP2, CLASRP, CLINT1, CLMB, CLNS1A, CLPX, CLTA, CLTB, CLTC, CNBP, CNP, COA6, COIL, COX6B1, COXFA4, CPSF1, CPSF2, CPSF3, CPSF4, CPSF6, CPSF7, CPVL, CREB5, CRKL, CS, CSE1L, CSNK1D, CSNK2A1, CSNK2A2, CSNK2B, CSTB, CSTF2, CTH, CTNND1, CTPS1, CTPS2, CTSB, CTSC, CTTN, CUL4B, CUTA, CWC15, CWC27, CWF19L2, DARS1, DAZAP1, DBN1, DCAF10, DCAF16, DCAF7, DCD, DCP1A, DCP2, DCTN2, DCTPP1, DCXR, DDB1, DDX1, DDX10, DDX17, DDX19B, DDX23, DDX39B, DDX3X, DDX41, DDX42, DDX46, DECR1, DEK, DENR, DFFA, DGKZ, DHX15, DHX16, DHX35, DHX38, DHX8, DHX9, DIAPH1, DIDO1, DIP2A, DKC1, DLAT, DLD, DLST, DNAI2, DNAJA1, DNAJA2, DNAJB11, DNAJB6, DNAJC10, DNAJC21, DNAJC3, DNAJC8, DNAJC9, DPF2, DPY30, DPYSL2, DR1, DRAP1, DRG1, DROSHA, DSC1, DSG1, DSG2, DSP, DTD1, DUT, DYNC1H1, DYNC1I2, DYNC1LI1, DYNC1LI2, DYNLL1, DYNLL2, DYNLRB1, ECHS1, ECI1, EDEM3, EDF1, EED, EEF1A1, EEF1A2, EEF1B2, EEF1D, EEF1E1, EEF1G, EEF2, EFTUD2, EIF1, EIF1AD, EIF1AX, EIF2B3, EIF2S1, EIF2S2, EIF3A, EIF3B, EIF3C, EIF3D, EIF3E, EIF3F, EIF3G, EIF3H, EIF3I, EIF3L, EIF3M, EIF4A1, EIF4A2, EIF4A3, EIF4B, EIF4EBP1, EIF4G1, EIF4H, EIF5, EIF5A, EIF5B, EIF6, ELAVL1, ELL, ELOA, ELOB, ELOC, ELOF1, EMD, ENAH, ENO1, ENO2, ENY2, EPB41L2, EPRS1, ERCC1, ERH, ERICH1, ERP29, ERP44, ESD, ESF1, ETFA, EZR, FAM120A, FAM133B, FAM50A, FASN, FBL, FBN1, FBN2, FBXO22, FBXO3, FECH, FEN1, FH, FHL1, FIP1L1, FKBP3, FLNA, FLNB, FRA10AC1, FTSJ3, FUBP1, FUBP3, FUCA1, FUCA2, GALC, GALK1, GANAB, GAPDH, GART, GATA6, GATAD2B, GCFC2, GDI2, GGCT, GGH, GIGYF2, GLO1, GLOD4, GLRX5, GLYR1, GM2A, GNAS, GNB1, GNL1, GNL3, GOLGB1, GOT2, GPALPP1, GPATCH1, GPATCH2, GPATCH8, GPI, GPKOW, GPRASP2, GPX1, GPX4, GRHPR, GRN, GRWD1, GSDMA, GSN, GSPT1, GSR, GSTO1, GSTP1, GSTZ1, GTF2A1, GTF2A2, GTF2E1, GTF2E2, GTF2F1, GTF2F2, GTPBP6, GYG1, H1-10, H1-2, H2AC11, H2AC18, H2AC6, H2AX, H2AZ1, H2BC17, H2BC18, H3C14, H3C7, H4C16, HADH, HAGH, HAX1, HBA1, HCFC1, HDAC1, HDAC2, HDGF, HDGFL2, HDGFL3, HDHD5, HECTD3, HEXB, HEXIM1, HIBADH, HINT1, HIRIP3, HMGA1, HMGA2, HMGB1, HMGB2, HMGB3, HMGN5, HMGXB4, HNRNPA1, HNRNPA2B1, HNRNPA3, HNRNPAB, HNRNPC, HNRNPD, HNRNPDL, HNRNPF, HNRNPH2, HNRNPH3, HNRNPK, HNRNPLL, HNRNPM, HNRNPR, HNRNPU, HNRNPUL1, HP1BP3, HPRT1, HSBP1, HSD17B10, HSP90AA1, HSP90AB1, HSP90B1, HSPA1B, HSPA2, HSPA4, HSPA8, HSPA9, HSPB1, HSPD1, HSPE1, HTATSF1, HTRA2, HYOU1, IARS1, IARS2, IBA57, IDH3A, IDH3B, IFRD1, IFT27, IGF2BP1, IGF2BP2, ILF2, ILF3, IMPDH2, INA, ING1, ING2, INTS3, IPO4, IPO5, IPO7, ISOC2, JMJD6, JPT1, JUP, KARS1, KAT7, KATNA1, KATNB1, KCTD15, KDM3B, KHSRP, KLC1, KLHDC4, KLHL26, KPNA2, KPNA3, KPNA4, KPNB1, KRI1, KRTAP4-8, KRTAP9-7, KTN1, LAMA3, LAMC1, LANCL2, LARS1, LBR, LCP1, LDHA, LDHB, LENG8, LGALS3BP, LGMN, LIMK2, LIN7A, LKAAEAR1, LMNB1, LOC102724023, LOC102724594, LONP1, LRRC47, LRRC59, LSG1, LSM2, LTA4H, LTV1, LUC7L, LUC7L2, LUC7L3, MACROD1, MAGOH, MAK16, MANF, MAP1B, MAP4, MAPRE1, MARCKS, MARCKSL1, MAT2A, MAX, MAZ, MCAT, MCCC2, MCM2, MCM3, MCM4, MCM5, MCM6, MCM7, MCTS1, MDH1, MDH2, MEAF6, MED1, MED19, MED4, METAP2, METTL1, METTL3, MFAP1, MIER1, MIF, MLLT11, MMP24OS, MRFAP1, MRPL40, MRPS11, MRPS31, MRPS35, MRTO4, MSH2, MSH6, MSI2, MSN, MSRB2, MTHFD1, MTHFD2, MTIF2, MTPN, MTREX, MTX1, MUC3A, MYH10, MYH11, MYH14, MYH9, MYL12A, MYL12B, MYL6, MYL6B, MYO1B, MYO1C, MYO1D, MYO1E, MYO5A, MYO6, NAA10, NAA15, NACA, NACA2, NAF1, NAMPT, NAP1L1, NARS1, NASP, NCBP1, NCBP2, NCBP3, NCCRP1, NCOA5, NCOA7, NDUFA8, NDUFS2, NDUFS3, NEDD8, NEFL, NEFM, NELFB, NELFCD, NELFE, NEMF, NFS1, NHERF1, NIPSNAP1, NIPSNAP2, NIT1, NKAP, NKAPD1, NKTR, NME1, NME1-NME2, NMT1, NOC4L, NOL10, NOLC1, NONO, NOP10, NOP14, NOP56, NOP58, NOPCHAP1, NPM1, NRDE2, NSF, NSRP1, NSUN2, NT5DC2, NTPCR, NUBP2, NUCKS1, NUCLEOLIN, NUDC, NUDCD1, NUDT21, NUDT5, NUFIP2, NUMA1, NUP133, NUP160, NUP93, OAT, OCLN, OGN, OLA1, OTULIN, OXCT1, P3H1, P4HA1, P4HA2, P4HB, PA2G4, PABIR2, PABPC1, PABPC4, PACSIN2, PAGR1, PAPOLA, PAPSS1, PARP1, PARS2, PAWR, PAXBP1, PCBP1, PCBP2, PCBP3, PCID2, PCK2, PCMT1, PCNA, PDAP1, PDCD10, PDCD4, PDCD6, PDHB, PDIA3, PDIA4, PDIA5, PDIA6, PDK3, PDS5B, PEBP1, PEF1, PELO, PEPD, PES1, PEX19, PFDN5, PFKP, PFN1, PFN2, PGAM1, PGD, PGK1, PGRMC1, PHAX, PHB1, PHB2, PHF23, PHF5A, PHF6, PHGDH, PHIP, PIH1D1, PIN1, PIN4, PIP4K2A, PIP4K2B, PITHD1, PKM, PLEC, PLOD1, PLOD3, PLS1, PLS3, PNP, POLD2, POLD3, POLDIP2, POLE3, POLR1F, POLR2E, POTEE, PPA1, PPA2, PPAN-P2RY11, PPIA, PPIB, PPIF, PPIG, PPIH, PPIL3, PPIL4, PPM1G, PPP1R11, PPP1R12A, PPP1R7, PPP1R8, PPP2CA, PPP2R1A, PPP2R2A, PPP2R2D, PPT1, PQBP1, PRDX1, PRDX2, PRDX3, PRDX4, PRDX5, PRDX6, PRKAR2A, PRKCSH, PRKDC, PRKRIP1, PRMT1, PRMT5, PRP4K, PRPF38A, PRPF38B, PRPF4, PRPF40A, PRPF6, PRPF8, PRPS1, PRPSAP2, PRRC2A, PSAP, PSAT1, PSIP1, PSMA1, PSMA2, PSMA3, PSMA5, PSMA6, PSMA7, PSMB6, PSMC1, PSMC3, PSMC4, PSMC6, PSMD10, PSMD2, PSMD4, PSMD7, PSME3, PSME3IP1, PSPC1, PTBP1, PTGES3, PTMA, PTPN11, PUF60, PUS1, PYCR1, PYCR3, PYGL, PYM1, QTRT2, RABL6, RACK1, RAD23A, RAD23B, RAE1, RANBP1, RANBP3, RARS1, RAVER1, RBBP4, RBBP6, RBBP7, RBFA, RBM10, RBM12, RBM14, RBM14-RBM4, RBM15, RBM17, RBM19, RBM22, RBM23, RBM25, RBM26, RBM27, RBM3, RBM39, RBM4B, RBM8A, RBMX, RBMX2, RCC1, RCC2, RCN1, RCN2, RFC2, RFC5, RIF1, RING1, RIOK1, RIOK2, RIOK3, RNASET2, RNF113A, RNF2, RNPS1, RO60, RP9, RPA1, RPA3, RPL10, RPL10L, RPL11, RPL12, RPL13, RPL14, RPL17-C18orf32, RPL18A, RPL22, RPL23, RPL23A, RPL24, RPL29, RPL3, RPL30, RPL38, RPL5, RPLP0, RPLP1, RPLP2, RPS11, RPS12, RPS2, RPS21, RPS28, RPS3, RPS6KA1, RPS6KA3, RPSA, RREB1, RRM1, RRP1, RRP1B, RRP9, RSRC1, RSRC2, RTCA, RTCB, RTF1, RTRAF, RUVBL1, RUVBL2, RYBP, S100A11, S100A7, S100A8, S100A9, SACK1E, SACK1G, SAE1, SAFB, SAP130, SAP18, SAP30, SAP30BP, SAP30L, SARNP, SARS2, SART1, SBNO1, SCAF4, SCAF8, SCOC, SDAD1, SDE2, SDHA, SDHB, SEC24C, SEC63, SELENOH, SERBP1, SERPINB12, SERPINB3, SERPINH1, SET, SF3B2, SF3B3, SF3B4, SF3B5, SF3B6, SFPQ, SFSWAP, SIN3A, SIN3B, SINHCAF, SKIC8, SKP1, SLC25A5, SLC25A6, SLC3A2, SLIT2, SLTM, SLU7, SMARCA5, SMARCC1, SMC4, SMG6, SMN2, SMS, SMU1, SNIP1, SNRNP200, SNRNP27, SNRNP40, SNRNP70, SNRPA, SNRPC, SNRPD1, SNRPD2, SNRPD3, SNRPE, SNRPF, SNRPG, SNRPN, SNW1, SOD1, SON, SPOUT1, SPTAN1, SPTBN1, SPTBN2, SREK1, SREK1IP1, SRP9, SRRM1, SRRM2, SRRM5, SRRT, SRSF1, SRSF10, SRSF2, SRSF3, SRSF4, SRSF5, SRSF6, SRSF7, SRSF9, SS18, SSB, SSBP1, SSRP1, ST13, STEEP1, STIP1, STK24, STK26, STMN1, STOML2, STRAP, SUB1, SUCLA2, SUCLG1, SUCLG2, SUDS3, SUMO2, SUPT16H, SUPT4H1, SUPT5H, SUPT6H, SYAP1, SYMPK, SYNCRIP, TACO1, TAF10, TAF15, TAF2, TAF4, TAF7, TAF8, TAF9, TAGLN2, TAOK2, TARDBP, TBC1D10B, TCEAL2, TCOF1, TCP1, TDP1, TFAM, TFCP2, TFIP11, THOC1, THOC2, THRAP3, TIA1, TIMM13, TIMM44, TIMM50, TIMM8A, TJP1, TKT, TLL1, TMA16, TMEM222, TMLHE, TMOD1, TMOD2, TMOD3, TMPO, TMX1, TNIK, TNRC18, TOM1, TOP1, TOP2A, TOP2B, TP53BP1, TPI1, TPM1, TPM3, TPM4, TPP1, TPR, TPT1, TPX2, TRA2A, TRA2B, TRAP1, TRAPPC4, TRIM28, TRIP13, TRIP6, TRIR, TRMT10A, TRMT112, TRMU, TSR1, TSR2, TSR3, TTC14, TTI1, TUBA1A, TUBA1B, TUBA1C, TUBA8, TUBAL3, TUBB, TUBB2A, TUBB2B, TUBB3, TUBB4A, TUBB4B, TUBB6, TUBB8, TUBG1, TUFM, TWF1, TWSG1, TXN, TXNDC12, TXNDC5, TXNL4A, TXNRD1, U2AF2, U2SURP, UBA2, UBAP2L, UBE2E1, UBE2E2, UBE2O, UBE2Z, UBP1, UBQLN2, UBTF, UBXN7, UGGT1, USP39, USP48, USP5, UTP25, VAT1, VBP1, VCL, VCP, VIM, VPS4A, VPS4B, VRK3, WARS1, WASF2, WBP11, WBP4, WDR12, WDR44, WDR70, WDR77, WDR82, WDR83, WNT7B, WTAP, WWP2, XPO1, XPO5, XRCC1, XRCC5, XRCC6, YARS1, YBX1, YBX3, YLPM1, YPEL5, YTHDC1, YTHDF2, YWHAB, YWHAE, YWHAG, YWHAH, YWHAQ, YWHAZ, ZC3H13, ZC3H18, ZC3H4, ZCCHC17, ZFP36L2, ZNF207, ZNF24, ZNF326, ZNF496, ZNF672, ZNF768, ZRANB2, ZYX
